Paper: PMC7106657
Gene lists read by software from the paper's tables and supplementary files (Rummagene). Names were converted to human gene symbols, whatever the organism studied; row order is not kept.

Column: 13567_2020_Article_772.nxml--Unnamed_0
Caption: a Nanodrop spectrophotometer (Thermofisher Scientific) and integrity was assessed using denaturing agarose gel electrophoresis [2**1**]  Gene targets and primer sequences used for qPCRHouse keepingIPO8RPL19STX5YWHAZThyroid hormone receptionDIO3ITGAVITGB3SLC16A10SLC16A2THRATHRBCell cycle progressionCDK1CDK2CDK4CDKN1ACardiac development and functionATP2A2CAMK2DMYH6MYH7PLNRYR2
Genes (21): CDK4 SLC16A10 ITGAV CAMK2D IPO8 YWHAZ CDKN1A THRB DIO3 MYH6 RPL19 SLC16A2 STX5 ATP2A2 PLN RYR2 THRA MYH7 CDK2 ITGB3 CDK1
